Paper: PMC11360852
Gene lists read by software from the paper's tables and supplementary files (Rummagene). Names were converted to human gene symbols, whatever the organism studied; row order is not kept.

Column: 40246_2024_660_MOESM2_ESM.pdf-5-Unnamed_0
Genes (28): FMO3, DMRT3, ZIC2, CYP24A1, LAMC2, CP, SOX30, PAX6, COL9A2, IL32, CCL18, STAG3, HMGB3, YBX2, ADRB1, TMEM132A, PRSS21, NOS2, LTF, DSG2, TNFRSF17, TNIP3, PROM1, PAX7, DNAH5, COL11A1, CELSR3, ROS1

Column: 40246_2024_660_MOESM2_ESM.pdf-6-TFRC
Genes (34): ARHGAP4, MYO3A, NEFH, DLL3, HSD17B2, TSPAN15, SEPTIN3, SLC4A4, UBE2T, APOL1, SLC16A8, LAMP3, CLSPN, CENPM, KIF4A, SIX4, CDC6, MOCOS, IGFALS, MMP9, EPYC, SMC1B, MCM2, TREM2, OSM, DERL3, AURKA, MISP, MMP11, SEL1L3, CACNG4, ORC1, GINS1, PTPRH

Column: 40246_2024_660_MOESM2_ESM.pdf-7-MYBL2
Genes (34): VGLL1, STC2, OAS2, SLC5A5, OIP5, E2F1, MEST, CD79A, HOXB6, ICAM4, AMH, CSF3, AGR2, TMC5, ZFR2, MDK, WFDC2, SALL4, LHX2, RNASEH2A, PPM1H, IL4I1, GRIN2D, CCNP, ASF1B, ELAVL2, TAF7L, ARFGEF3, GMNN, MSLN, RAD51AP1, PRDM13, CA9, KRT18

Column: 40246_2024_660_MOESM2_ESM.pdf-8-RBP1
Genes (34): NEK2, RARRES1, CSPG5, CCL20, COL10A1, PLAU, ELOVL3, KIF14, TSPAN1, NKX2-3, CENPA, VAX2, HOXC11, HOXC13, CDC20, BMP8B, CDKN2C, RDH10, ARTN, ONECUT2, TLX2, IFIT3, CHRNB4, SLC8A2, ZNF541, SPP1, AGMAT, PODXL2, STIL, EPCAM, LRRC31, OTX1, ELAPOR1, ECT2

Column: 40246_2024_660_MOESM2_ESM.pdf-9-G0S2
Genes (34): SRMS, BST2, HOXD1, TNNI2, FOXJ1, KLHDC7B, GDF15, SYNGR3, RIBC2, TCP11, MNX1, IFI6, KCNS1, TSPAN8, ZBP1, SPDEF, SMPDL3B, APOC1, NKX2-4, PKMYT1, BPIFB1, SIX1, ASS1, GNGT1, CTCFL, H2BC11, TCF15, SLC6A8, MYRF, CD70, PIMREG, IL17C, OR2B6, AUNIP

Column: 40246_2024_660_MOESM2_ESM.pdf-10-PNCK
Genes (34): NTS, DUSP9, ACY3, NUP210, CMPK2, BARX1, IDO1, RBM38, GOLM1, NUSAP1, KRT7, RHPN2, ALPK3, H2AC4, VSTM2L, IL2RA, GSC, EPHB2, IGF2BP3, CLDN10, SDS, C1QL1, MMP13, MMP7, RSAD2, GRP, RNFT2, GINS2, TMPRSS4, VTCN1, IGFBPL1, ERN2, CHIT1, ADAMDEC1

Column: 40246_2024_660_MOESM2_ESM.pdf-11-ITPKA
Genes (34): DMRTA2, CDKN2A, TRIM54, SLC16A3, ALDH1L1, LGR5, ZIC5, PNLDC1, CHST4, GPR158, RAB19, KIF2C, FCGR1A, HAPLN1, NUF2, DTL, WARS1, LYPD1, PADI3, GCHFR, PLA2G7, POU2AF2, GINS4, KLHL35, CXCL9, MSMB, HES6, MARVELD3, SYT8, FHAD1, IFI44L, PGGHG, MMP3, SCGB1A1

Column: 40246_2024_660_MOESM2_ESM.pdf-12-ADAM8
Genes (34): TMPRSS3, B3GNT7, PLOD2, IGF2BP1, POU4F1, SLC34A2, CCNO, COX6B2, PGCKA1, ATAD2, ALOX15, MEIOB, GRIN2C, GAL3ST2, M1AP, CDC25C, CLGN, GBP5, LY6K, BMP3, SLFN13, TMSB15A, RECQL4, TMEM171, SHCBP1L, TFF1, GLYATL2, TDO2, SYCE2, CBS, TDRD9, SKA1, ALX3, SIM2

Column: 40246_2024_660_MOESM2_ESM.pdf-13-C16orf59
Genes (34): CXCL5, SLC51A, HNF4G, RFC4, CLDN3, CXCL1, FCGR3B, PF4, CAMK2N2, TDRD5, TLX3, MMP10, RPL39L, PAQR4, IL24, GJB7, WDR72, MELTF, HENMT1, GBX1, CAPN13, PIGR, ASRGL1, AIM2, E2F7, NGB, MOGAT2, TRIM17, ESM1, S100P, TDRD10, RNF183, ALPG, CXCL3

Column: 40246_2024_660_MOESM2_ESM.pdf-14-MEI1
Genes (34): B4GALNT2, CDT1, KRT86, TAP1, PCSK9, HSPA6, PLAC1, CCL11, JSRP1, KCNG3, MAJIN, TK1, HS6ST2, NLRP7, CXCL10, GPRIN1, KRT19, FOXA3, TMT1B, CDK1, GNG4, ALCAM, CYP4F11, BATF2, KRT8, DMRT2, GBX2, CEL, APLN, HOXB9, CXCL8, CXCL11, MZB1, RAB26

Column: 40246_2024_660_MOESM2_ESM.pdf-15-OLR1
Genes (33): FOXC2, FOXL1, GPR160, CFAP276, SPSB4, NQO1, MLF1, CNTD1, ERFE, ABCA13, RNF212, SHISA2, MUC16, PCP2, SLC60A1, SEZ6L2, H2AC25, UGT8, LBX2, CRACR2B, GOLT1A, HOXC10, SAA1, NRIP3, RMI2, APOBEC3B, MARCKSL1, PRR15, HOXC9, UBE2C, AGR3, MEIOC, ACBD7

Column: 40246_2024_660_MOESM2_ESM.pdf-16-SYNE4
Genes (32): H4C14, H4C15, VMO1, RIPPLY3, ZPBP2, H1-6, CHST6, LEMD1, CCDC190, TNFRSF18, IRF7, CCDC60, PRAME, NXPH4, CCK, NUPR2, H2AC18, PTP4A3, MAP7D2, FDCSP, C2CD4C, NCMAP, LILRB4, FOXD3, ASCL2, PLEKHG7, NPW, GPR19, USP18, IQGAP3, LRRC26, MUC1

Column: 40246_2024_660_MOESM2_ESM.pdf-17-ISG15
Genes (33): NOXO1, SYCP2, HOXC6, ENTPD8, HMX2, H2BC17, HSH2D, ANKRD34B, NMB, C2CD4A, AMTN, HEPACAM2, KRTAP4-1, SERPINA1, CALHM6, FAM111B, MMP1, ZNF695, ELOVL2, PLEKHG4, SOWAHA, FCGR3A, RHEX, DMBX1, KBTBD12, SBK1, CENPW, NWD1, EGFL6, H4C9, HOXC4, IER5L, DNAH17

Column: 40246_2024_660_MOESM2_ESM.pdf-22-HIST1H3F
Genes (30): SMIM22, PTGER3, IGF1, ABCC8, PRSS3, CCDC177, HSPB6, USP2, GAS7, MYO16, F7, NOX1, TCF24, ABCB5, DLX3, CCN5, STMN4, CHRDL2, FHL1, NNAT, DCN, OTC, CACNA1G, GLP2R, TENM1, ISL1, DGAT2, WNT16, BARX2, HHATL

Column: 40246_2024_660_MOESM2_ESM.pdf-23-ROPN1
Genes (33): AFP, CTNNA2, NAALAD2, TGFBR3, GP6, CDH19, PCDHGA2, RUNX1T1, ACTN2, PHACTR3, ACSM2B, TMPRSS11E, EPHA6, RBFOX1, GUCY2C, PGR, FGF10, TRPM3, CTTNBP2, SNAP91, NAV3, RPS6KA6, RGS11, ADCY2, ACTL6B, TRHDE, SPP2, FGF22, FRMPD1, SULT2B1, HAL, COL17A1, MAOB

Column: 40246_2024_660_MOESM2_ESM.pdf-24-SLC15A1
Genes (34): ESR1, PAGE4, NDRG4, PGC, SEL1L2, DSP, ACR, FETUB, MLC1, LRRC74A, RPH3A, SEMA6A, CMA1, ZC3H12B, CRISP3, NOS1, MEDAG, PLA2G3, NALCN, CPNE6, TGM1, CHRDL1, MT4, FMO2, NXPE1, TBX5, PCDH11X, EPPIN, ZFHX4, RIMS4, SOX10, LAMB4, ARHGAP28, KLHL4

Column: 40246_2024_660_MOESM2_ESM.pdf-25-SALL1
Genes (34): ANKRD7, CRHR2, KRT32, CABP5, EYA1, SGCA, SLC6A4, TGM5, SFRP1, TULP2, EFNB3, HYAL4, GML, POU6F2, ASPA, EVX1, CXCL12, TRPS1, ATP4A, GABRA4, OGN, PTGDS, ALOX12, UPK1A, CRX, SLC16A6, CNFN, CYP2C18, MEOX2, SORCS1, GHRHR, GDF10, LGALS13, PPY

Column: 40246_2024_660_MOESM2_ESM.pdf-26-GNRHR
Genes (34): ACSS3, RERGL, TACR1, CWH43, COL9A1, PDE1A, SLC22A2, FGF6, ADGRD1, GPLD1, GLI1, AICDA, CRYAB, SYT10, GYS2, RFX4, CCND1, ELMOD1, C7, ENDOU, PEX5L, SLC27A6, AADAC, RBM24, GPR63, ART4, ZBTB16, UNC93A, AGXT2, PTPN5, DAO, IGFBP5, GNAT1, CCN6

Column: 40246_2024_660_MOESM2_ESM.pdf-27-PLCD4
Genes (33): EGR1, RGSL1, PTGFR, PAPPA2, CD207, TCF21, CNTFR, ECRG4, SLC5A9, PPP1R3C, CSTA, DUSP1, ADRA1A, CHRNA2, PPL, ARR3, NR4A3, XPNPEP2, ARG1, CRHR1, PDLIM2, PLP1, ANGPTL1, NR4A1, GJB6, NECAB1, IL1R2, ELOVL4, LHX4, LGALSL, SLC46A2, TP53AIP1, MYOT

Column: 40246_2024_660_MOESM2_ESM.pdf-28-PI3
Genes (34): EREG, TGM3, CGNL1, XG, LYPD3, F10, SPINK2, KRT36, SLURP1, ZC4H2, MYH2, CRISP2, KLK14, STATH, AIF1L, MASP1, GRIA3, KCNC1, BBOX1, OMD, FOXP2, BEST3, PRDM7, EDN3, FOSB, TMEM35A, KLK10, PCSK2, RFPL1, CPA4, FLRT1, HIF3A, GRM4, PTGIS

Column: 40246_2024_660_MOESM2_ESM.pdf-29-KLK8
Genes (34): CNN1, SPINK5, DSC2, RGS22, EMP1, MYH11, SAG, CA6, CRP, EDA2R, LGR6, DSG1, ACSBG2, KRT33B, DSC1, ABHD12B, GSTM5, CKMT2, MAS1, PRRG3, KLB, DDC, IQCN, TEX101, RHBG, BCAN, ANXA1, TRPM1, DCLK1, EPO, LYVE1, RAI2, GFAP, KRT34

Column: 40246_2024_660_MOESM2_ESM.pdf-30-OCM2
Genes (33): GCOM1, TMOD1, TUBB2A, IL36RN, SCEL, PAQR5, FAIM2, IL36B, PCDH10, STAB2, MMRN1, FGF2, BTG4, PI15, IL36A, ARHGAP20, TPH2, PIANP, SEMA6D, ADGRB3, EPHA7, PLCZ1, IL38, CCL21, SULT6B1, PPFIA2, SCN7A, UNC13C, CPEB2, LHCGR, KLF4, DGKB, AOX1

Column: 40246_2024_660_MOESM2_ESM.pdf-31-GLTP
Genes (34): CYP11A1, KLK3, CRNN, ADCYAP1, NOVA1, CRABP2, ATP6V1C2, RXRG, ARL5C, RHCG, HMCN1, FLG, CYP1A1, SRRM4, ANXA9, CCN1, IL22RA1, SPACA3, SLC6A3, MYOCD, ABCA8, GDF7, ST6GAL2, ASXL3, PROK1, THSD7B, GREB1L, DMRTC2, DPT, SPATA22, FLG2, FGF7, RDH12, S100A7

Column: 40246_2024_660_MOESM2_ESM.pdf-32-GALNT13
Genes (34): SCN2B, EPHA5, SLC22A14, SNTG1, CORIN, PMP2, SPIN2A, RSPO2, TM7SF2, STAR, LRRTM2, PCDH15, NKX6-2, CXCL14, VIP, CDH18, NCAM1, LRRC4C, CPNE9, ANK2, ADAM33, SPINK7, HTR3B, ADAMTS19, TENM2, RAB41, FAM13C, CDHR1, CRHBP, ANKRD31, AWAT2, BOC, FAM135B, HMGCLL1

Column: 40246_2024_660_MOESM2_ESM.pdf-33-GPM6A
Genes (34): SPARCL1, RAB3C, DDX4, JAZF1, WIF1, GRIA1, GRID2, GJA1, ABI3BP, IL18, JAM2, OLAH, CNTNAP5, GFRA1, DLG2, CERS3, CNTNAP4, TRIM63, CLDN8, GRIA4, PTPRD, SLC35F4, CLEC4F, RIT2, SLC5A10, CLDN17, PPEF2, TIMP4, TENT5B, GABRA2, L3MBTL4, ADAMTS5, SCN3A, ZNF385D

Column: 40246_2024_660_MOESM2_ESM.pdf-34-NRG2
Genes (34): DMKN, AKNAD1, TNNI1, PLA2G4D, DIRAS3, PGLYRP3, LCE3D, CADM3, TPPP3, APOA2, SPRR2G, NPHS1, PRAC1, SPRR3, CD300LG, CIMAP2, KLHDC8A, IZUMO2, CCL16, GARIN4, LCE2B, HOXB13, CDA, ACTC1, KCNJ3, KRT84, C1QTNF7, CSTB, HMHB1, SPRR2D, BNIPL, IVL, BRINP3, CYP3A4

Column: 40246_2024_660_MOESM2_ESM.pdf-35-PGLYRP4
Genes (33): S100A12, LMOD1, TCF23, SPTA1, SLC13A4, SLC16A9, SVEP1, RAET1E, SCGB3A2, PKNOX2, FAT3, CSMD3, NDST3, ETNPPL, FREM1, SYNPR, NIPAL1, HAND2, HPGD, DAPL1, RNF180, LRRC2, PTCHD1, VEGFD, PI16, LRFN5, CLEC3B, BMPER, MAMDC2, GJB2, TGM4, ASB5, NPY1R

Column: 40246_2024_660_MOESM2_ESM.pdf-36-SLC18A2
Genes (33): RBFOX3, SVOP, KRT1, SLC39A2, PDZRN4, ZNF229, KLK5, KLK6, LOXHD1, SUN5, KLK13, SERPINB12, TBATA, CCDC178, CACNB2, SERPINA12, GLB1L3, A2ML1, TPTE, KLK2, CCL23, NYAP1, KLK11, GREM1, ZC3H11D, ATCAY, SYNPO2L, OTOGL, SPATA19, NELL1, TMCO5A, ERICH6B, CMTM5

Column: 40246_2024_660_MOESM2_ESM.pdf-37-ACER1
Genes (34): SPRR1A, TNXB, SCARA5, PHYHIP, SPRR1B, GSDMA, GSG1L, NSG1, CRCT1, CTNND2, GYPA, NSG2, KCNAB1, LRP1B, CAVIN2, KLK7, FAM107A, NR0B1, MOBP, FOS, PLA2G4F, SEMA3E, AR, GP2, IGFBP6, MUC15, KIF5C, WFDC12, MYL1, CLIC3, RSPO1, ELSPBP1, ACOX2, SOAT2

Column: 40246_2024_660_MOESM2_ESM.pdf-38-KRT78
Genes (34): C8orf74, FADS6, CSDC2, IL17D, LCE1D, KRT6C, SYNPO2, GSTA4, SYT9, LRRC20, LVRN, GRIK1, KRT72, MAB21L4, KRT2, KRT4, SDR9C7, PATE1, HSD17B13, GPR22, DLGAP1, MAL, KRT13, SOSTDC1, NIPAL4, SNTG2, NHERF4, PRSS27, ANGPTL7, PAH, HOPX, CYP4F22, HPSE2, ABCG4

Column: 40246_2024_660_MOESM2_ESM.pdf-39-ARPP21
Genes (34): GALNTL6, LRRTM4, ZIC4, GCNT4, BNC2, KLK15, FOSL1, CD164L2, GOLGA6L2, MYO1H, CHRNA9, TAC4, KCNK7, CREG2, DES, EIF4E1B, ZNF135, LIPM, CIDEA, KY, SPATA3, MAB21L3, SULT1B1, SCUBE2, CADM2, ZCCHC12, IGDCC3, FIBIN, WFDC5, OR4N2, DEFB104B, EVX2, CATSPERD, WFIKKN2

Column: 40246_2024_660_MOESM2_ESM.pdf-40-FAM9B
Genes (33): TMEM132C, F2, PNPLA1, PLCXD3, ZBED2, C5orf46, GPIHBP1, CHRM2, NKPD1, SIGLECL1, MYOZ1, TCEAL7, ALOXE3, EGR3, NLRP10, ALOX12B, FCER1A, XKRX, EPGN, TNP2, KCTD4, NRXN1, SPACA4, ALOX15B, YOD1, GDPD4, DYNAP, IGSF22, C1orf105, REDIC1, CLVS1, LIPF, SPINK6

Column: 40246_2024_660_MOESM2_ESM.pdf-41-OTOP3
Genes (33): KRT79, CABCOCO1, CALN1, GALNT17, GBP6, SPDYE4, TREX2, PCP4, NTF3, ACSM2A, ZNF730, KRT76, CSMD1, SPRR4, NOG, SEPTIN5, CMKLR2, KLHL33, BPIFC, LSAMP, TCEAL2, SPNS2, SLC24A3, PCDH9, CTNNA3, CNTN2, DBX2, ZNF662, SLIT3, ACP7, OPCML, TIPE3, KRT6B

Column: 40246_2024_660_MOESM2_ESM.pdf-42-SMIM23
Genes (33): KRT3, LCE1E, MYT1L, LCE3A, KRT10, TRDN, NAP1L2, C1QL4, PLK5, LCN10, VSTM2B, CYP4F2, KLK12, KRT73, NAP1L3, TMPRSS11A, PDE2A, LCE2D, LCE2C, CIDEC, P2RY4, MPPED1, KCNIP4, LCE2A, TMPRSS11B, LCE3E, LCE1A, OVCH1, LUZP2, TEX38, VSIG10L, LCE5A, LHFPL3

Column: 40246_2024_660_MOESM2_ESM.pdf-43-COL14A1
Genes (34): SBSN, GRM7, LCE1C, FAM180A, RNF222, CYP2F1, FABP12, SFTA2, NCCRP1, LCE1B, FAM25G, GPR15LG, SCGB1C1, CFD, ZNF418, KRTDAP, KRT77, TPRG1, GREB1, PLAC9, DIO3, APOD, PRELP, C2orf80, CYSRT1, ZNF626, ADH1B, SPRR2B, THEM5, FAM25A, FAT4, HRNR, ZNF681, BCO2

Column: 40246_2024_660_MOESM2_ESM.pdf-44-AADACL2
Genes (30): ITGBL1, ANKRD35, C6orf15, PEG3, ADH4, LIPN, CDSN, LY6G6C, RBM20, DNM3, KPLCE, SMIM9, NPY4R, TCEAL5, MT-ND6, LIPK, PCDH20, PLN, SLC34A3, MPIG6B, ARC, PNLIPRP3, RYR3, KPRP, AKR1B10, SPRR2E, MUC21, GPX6, SAMD5, CYP2A7

Column: 40246_2024_660_MOESM2_ESM.pdf-45-MALRD1
Genes (25): IZUMO3, DCDC2C, VIT, INSYN1, KRTAP3-2, AREG, ERICH4, CAPN14, SPINK9, COL28A1, RPTN, DIO1, XKR4, MT1A, SPINK13, KRT6A, GPX3, DEFB115, ZNF726, RNF212B, CCL14, TP53TG3D, KRTAP1-5, KIR2DL2, KRT222

Column: 40246_2024_660_MOESM2_ESM.pdf-46-AC022431_2
Genes (18): CCER2, GYPB, FXYD1, RNF224, SPRR2A, CARD18, LCE6A, TEX35, BLID, ASPRV1, VSIG8, IQCF3, PSG11, SPRR2F, LCE1F, MUC22, PNMA2, PCDHGB6
